Gene lists read by software from the paper's tables and supplementary files (Rummagene). Names were converted to human gene symbols, whatever the organism studied; row order is not kept.

Genes (9): SDHA, MAX, NF1, SDHB, SDHD, TMEM127, RET, SDHC, VHL
Column: v1.xml-Table_1-Gene

Paper: PMC3311650
